Paper: PMC12419980
Gene lists read by software from the paper's tables and supplementary files (Rummagene). Names were converted to human gene symbols, whatever the organism studied; row order is not kept.

Column: JOP-54-706-s001.xlsx-S2-updated-Table_S2_Differentially_expressed_proteins_related_to_aging
Genes (39): ACTA2, VSIG2, HSPB6, MYBPC1, NOS1, RSPO1, LMOD1, REG3A, LTBP2, TNNI3, EDA2R, KRT19, TFF1, PSG1, SRPX, MYL3, MLN, NPPB, GDF15, CHIT1, ELN, CCL27, WFDC2, NEFL, FSHB, FABP3, IL17D, CGA, CDCP1, WNT9A, CXCL14, CSRP3, CXCL17, CHI3L1, LIPF, ITGBL1, MB, HAVCR1, GFAP
